Gene lists read by software from the paper's tables and supplementary files (Rummagene). Names were converted to human gene symbols, whatever the organism studied; row order is not kept.

Genes (22): AKR1B10, AKR1C1, AKR1C2, ALDH2, ALDH3A1, CYP1B1, CYP24A1, CYP27A1, CYP2S1, GPX3, GSTO1, PGD, PRDX1, PRDX5, PTP4A1, PTPN1, PTPN23, SOD2, TXNDC12, TXNIP, TXNL1, TXNRD1
Column: v1.xml-Table_1-Function

Paper: PMC12056795
